Gene lists read by software from the paper's tables and supplementary files (Rummagene). Names were converted to human gene symbols, whatever the organism studied; row order is not kept.

Genes (42): CHUK EIF2AK1 FGR FLT3 FRK FYN GRK2 GRK3 GRK4 GRK5 GRK6 GRK7 HCK HIPK1 HIPK2 HIPK3 HIPK4 IKBKB IKBKE IRAK1 IRAK4 ITK JAK1 JAK2 JAK3 KIT LCK LIMK1 LIMK2 LRRK2 LTK LYN MAP3K1 MAP3K10 MAP3K11 MAP3K7 MAP3K9 MAP4K2 MAP4K4 MAPK10 MAPK8 MAPK9
Column: pone.0132453.s001.pdf-0-FGF-R1
Caption: fitting from n = 3–5 independent concentration response curves shown in Fig. A in **S1 File**  Table A. Kinome profiling of AnnH75. Table B. Drug like properties of AnnH31 and AnnH75. Fig A. Inhibition of DYRK1A and MAO-A by selected β-carbolines. Fig B. Predicted binding mode of AnnH75 at DYRK1B (homology model). Fig C. Inhibition of DYRK1A by β-carbolines after prolonged incubation in aqueous solution. Fig D. Chemical structures of DYRK inhibitors. Supplementary Methods. Computational methods applied for docking studies.(PDF)  Click here for additional data file

Genes (42): MAP2K1 MAP2K2 MAP2K6 MAP3K2 MAP3K3 MAPKAPK3 MAPKAPK5 MARK1 MARK2 MARK3 MARK4 MATK MELK MERTK MET MINK1 MKNK1 MKNK2 MST1 MUSK MYLK MYLK2 MYLK3 NEK1 NEK11 NEK2 NEK3 NEK4 NEK6 NEK7 NEK9 NLK PAK1 PAK2 PAK3 PAK4 PAK5 PAK6 PASK STK24 STK26 STK3
Column: pone.0132453.s001.pdf-1-MAPKAPK2

Genes (33): DSTYK MST1R PDGFRB PDK1 PHKG1 PHKG2 PIM1 PIM2 PIM3 PKN2 PLK1 PLK3 PLK4 PRKCA PRKCG PRKD2 PRKG1 PRKG2 PRKX PTK2B RET RIPK2 ROCK1 ROCK2 ROS1 RPS6KA1 RPS6KA2 RPS6KA3 RPS6KA4 RPS6KA5 RPS6KA6 RPS6KB1 RPS6KB2
Column: pone.0132453.s001.pdf-1-PBK

Genes (37): MAP3K20 NUAK2 PLK2 SGK2 SGK3 SIK2 SLK SRC SRMS SRPK1 SRPK2 SRPK3 STK16 STK17A STK25 STK33 STK39 SYK TAOK2 TAOK3 TBK1 TEC TEK TLK1 TLK2 TSSK1B TSSK2 TTK TXK TYK2 TYRO3 VRK1 WEE1 WNK1 WNK2 WNK3 ZAP70
Column: pone.0132453.s001.pdf-1-SGK1

Paper: PMC4508061
